Paper: PMC2860244
Gene lists read by software from the paper's tables and supplementary files (Rummagene). Names were converted to human gene symbols, whatever the organism studied; row order is not kept.

Column: main.nxml--Gene
Caption: responsible for different types of cancer, often through gene translocations, presumably affecting their regulation (**Table 3**)  Cancer-Causative Genes among the Oct4-Interacting ProteinsCREB1MITFMSH6POU5F1SMARCA4TFE3TFEBTRIM24TRIM33
Genes (9): CREB1 MITF MSH6 POU5F1 SMARCA4 TFE3 TFEB TRIM24 TRIM33
